Gene lists read by software from the paper's tables and supplementary files (Rummagene). Names were converted to human gene symbols, whatever the organism studied; row order is not kept.

Genes (14): POFUT3, UGGT1, B4GALT7, GLB1, GALNT10, MGAT5, B4GALNT4, GALNT1, FUT8, OGT, MAN2A1, B3GNT5, GALNT12, B4GALT6
Column: molecules-23-02858.nxml--Symbol
Caption: of several genes involved in N- and O-glycan biosynthesis were either upregulated or downregulated (**Table 2**)  Genes involved in glycosylation that are up- or down-regulated upon OGT depletion (from data published in Vella et al. 2013)UpregulatedGLB1FUT10FUT8MAN2A1MGAT5GnT-VGGNT5B4GALT6B4GALT7B3GNT5UGGT1GALNT1GALNT10GALNT12DownregulatedAlg14B4GALNT4OGT

Paper: PMC6278486
